Source: Rummagene, which extracts columns of genes from supplementary tables. Genes are given as human symbols even where the study used another organism, and not in the table's order.

Genes (129): ABHD10, ACAT1, ACE, ACHE, ACSM1, ADNP2, AGAP6, AKAP3, ALDH18A1, ALDH1A2, ANKS6, AP3D1, AP4M1, ATRAID, B4GALT7, BRF2, BRIP1, BSN, C12orf60, C19orf53, CAPZB, CCDC122, CCDC125, CLCN7, CNIH4, COLGALT2, COX16, CPLANE2, CTSH, DCAF7, DDHD2, DDX42, DDX59, DLG5, DNAJB12, DNAJC21, ELOVL2, EPHA2, ERP27, EVI5, F12, FADS6, FEZ2, FLCN, FMO2, FOXO6, FOXRED2, GABRR2, GAS6, GEMIN7, GOLGA1, GRB7, HAUS1, HBS1L, HEATR6, HSPA2, IAH1, IL32, KDM4B, KIF2A, MACO1, MAN2B1, MAP3K10, MARCHF2, MCM3AP, MFN1, MGAT4B, MMAA, MRE11, NAA25, NAGLU, NCMAP, NDFIP1, NID2, NUGGC, NUP35, OCIAD1, PCMTD2, PEX7, PGM2L1, PITPNC1, PPIL3, PPP2R1B, PPWD1, PREP, PRR12, PSAP, PSTPIP1, RAB3C, RCAN3, RHCE, RHD, SAMD5, SAMD9L, SELENOF, SGCA, SLA, SLC18B1, SLC22A10, SLC25A27, SMARCB1, SMCO3, SMTNL1, SOX7, SPRN, SRP14, SYCE1L, TASP1, TCTN3, TDRD6, TEN1, TIMM23B, TLN2, TMEM116, TRIP6, TRPC4AP, TSTD1, TTC6, TULP2, UBQLNL, USP6, VPS28, WDR97, ZHX3, ZNF160, ZNF181, ZNF23, ZNF254, ZNF718
Column: medi-104-e44642-s001.xlsx-Sheet1-Supplemental_Table_1_Candidate_genes_obtained_from_TWAS

Genes (528): ABHD12, ABLIM1, ABRAXAS1, ABT1, ACSM1, ACSS2, ADAM17, ADAMTS4, ADGRL1, ADNP, ADNP2, AFF1, AGAP6, AIM2, AKAP3, ALDH16A1, ALG10, ANKH, ANP32B, AP1B1, AP4B1, AP4M1, AP5S1, ARHGEF2, ARMH1, ARSK, ASPHD2, ATE1, ATG101, ATG4B, ATOSA, ATP13A4, ATP5F1C, ATP7B, ATRAID, ATXN7L3B, AUTS2, B4GALT4, B4GALT7, BAALC, BAG4, BEST1, BEST4, BICRA, BID, BIN2, BLMH, BLOC1S4, BRMS1, BST1, C17orf67, C18orf54, C19orf47, C7orf25, CACNB4, CAND2, CAPRIN2, CARD9, CATSPERG, CCDC117, CCDC125, CCDC18, CCDC47, CCDC50, CCDC88A, CCNB1, CCR2, CCR7, CD37, CD68, CD8A, CDC123, CDCA7L, CDH13, CDK7, CEBPB, CEMIP2, CENPH, CEP126, CEP95, CHEK1, CHN1, CIB3, CIP2A, CIPC, CKM, CLDND1, CLEC2L, CLPTM1, CMTM2, CNIH4, CNOT2, CNOT3, COL10A1, COL11A2, COL7A1, COLGALT2, COMMD9, CORO6, COX20, CPA5, CPD, CUBN, CUTA, CYC1, CYP1B1, DAD1, DBR1, DCAF7, DCUN1D3, DDHD2, DDIT4, DDX42, DDX5, DEFA4, DENND6A, DHRS4L2, DHX33, DIMT1, DIXDC1, DLD, DNAAF11, DNAH11, DNAI7, DNAJB12, DNAJC1, DNAJC21, DNMT1, DSE, DST, DUSP28, EFCAB5, EFCAB8, EIF2B4, ELP3, ENTR1, ERBB2, ERP27, ERP29, ESS2, EVPL, EXOSC2, F12, FAF1, FAM209B, FAM20C, FBF1, FBXL20, FBXL6, FBXO15, FBXO33, FBXO42, FCGR2A, FCHO1, FERRY3, FKBPL, FOXRED2, FTSJ3, G6PC3, GABRR2, GALNT11, GCNT2, GGH, GLCE, GNA11, GNG11, GOLGA1, GOLGA7B, GOLM1, GP6, GPAA1, GPATCH1, GPATCH2, GPR84, GPX1, GRAMD4, HAUS1, HBQ1, HDHD5, HEATR5B, HECA, HES6, HHEX, HSD17B11, HYCC2, ICAM3, IDNK, IFI16, IFI35, IL7, INAVA, INCENP, IPO11, IRF2BP2, ITGA7, JADE2, JDP2, KATNIP, KCNS1, KCTD5, KIF2A, KL, KLC3, KLF13, KLHL22, KLRD1, KRTCAP3, LAMTOR1, LEP, LILRA1, LILRA2, LILRB1, LIPH, LRFN3, LRRC32, LRRC63, LRRC8B, LYN, MACROD2, MAF1, MAFF, MAN2B1, MAP1S, MAP3K10, MAP3K3, MAPK13, MAPK14, MAPRE1, MAPRE2, MARCHF6, MARK2, MARK4, MARVELD2, MCOLN1, ME3, MED1, MED19, MERTK, MFF, MGP, MICU1, MICU2, MLKL, MMAA, MOCS2, MPO, MPP2, MRPL38, MRPL48, MRPS18C, MSL2, MST1, MSTO1, MT2A, MT3, MTIF2, MYH7B, MYO1G, MZF1, NAA25, NAA35, NAV3, NCOR2, NDST2, NECAB2, NFE2L2, NICOL1, NID2, NKAPD1, NKIRAS2, NLN, NRBP1, NSD3, NT5DC1, NXF1, OBSL1, OCLN, OLFML2B, OR2B6, OR7D2, ORC2, OSBPL10, OTUB2, P2RX1, PACSIN1, PAPSS2, PARG, PARP8, PBX3, PCCB, PCF11, PCMTD2, PDCD2L, PDE12, PDGFA, PEX1, PEX10, PEX11G, PEX26, PGAP3, PGLYRP2, PHYKPL, PICK1, PIDD1, PIGL, PIH1D1, PIP4K2A, PKHD1L1, PLA2G2C, PLAGL1, PLCH2, PLCL2, PLEKHA8, PLOD3, PLPP5, PLPP7, PLVAP, PNKD, PNMT, POFUT4, POLG2, POLR2M, PPAT, PPCS, PPFIBP1, PPIL3, PPM1G, PPP1R12B, PPP1R14A, PPP1R15B, PPP1R17, PPP1R1B, PPP2R2B, PPP6C, PRAM1, PRKCQ, PRKG1, PROS1, PRRG4, PRSS35, PSEN1, PSMD8, PTPN11, PTRH2, QSER1, R3HCC1L, R3HDM2, RAB11B, RAB2A, RAD1, RAD17, RAD50, RALGAPA2, RASAL3, RASL10A, RBAK, RBFA, RBIS, RCSD1, REG4, REX1BD, RFC5, RFLNB, RFPL4A, RFX7, RFXAP, RHBDF2, RHCE, RHD, RHPN1, RIBC2, RILPL1, RIN1, RMP64, RNF126, RNF34, RNF7, RNLS, RPLP2, RPS6KB1, RPS8, RSRP1, RTL10, RUFY3, SACS, SAMD1, SARNP, SAT2, SAXO6, SDE2, SELENOS, SENP1, SERPINB10, SERPINB8, SFT2D2, SGCD, SHARPIN, SIK2, SIRPB1, SLC12A9, SLC15A4, SLC2A8, SLC35G2, SLC38A10, SLC39A4, SLC43A1, SLC6A12, SLC6A16, SLC8A1, SLC8A3, SMARCE1, SMC1B, SMG1, SMG9, SMIM43, SMTNL1, SNRNP35, SNX17, SORBS3, SPARC, SPATS2L, SPOCK2, SPTA1, SRPK1, SSH2, ST3GAL5, ST6GALNAC2, ST6GALNAC3, ST8SIA4, STARD3, STAT3, STAT5A, STK24, STX8, SUGT1, SYNGR2, TAPT1, TARS1, TCF3, TCF4, TCF7L2, TEAD2, TENT2, TGM3, THBS4, THUMPD1, TIFAB, TIMM10, TIMP2, TLCD3A, TMCC2, TMEM101, TMEM222, TMEM260, TMEM38B, TMEM50A, TMEM51, TMEM86A, TMTC2, TNFSF4, TOB1, TOR1AIP1, TP53, TP53RK, TRAK1, TRANK1, TRIM28, TRIM34, TRPC6, TSNARE1, TSPAN14, TSTD1, TTC13, TTC39B, TXLNB, TXNDC15, U2AF2, UBA2, UBE2M, UBQLN1, UBQLNL, UBXN10, UFSP1, UPP1, UQCC2, URB2, USP36, USP7, VANGL1, VPS53, WAC, WBP2, WDR5, WDR7, WDR90, WDR97, WDTC1, XYLT1, YARS2, YPEL2, YWHAE, ZBP1, ZBTB1, ZBTB32, ZC2HC1A, ZDHHC2, ZFP91, ZHX3, ZMAT4, ZNF14, ZNF160, ZNF18, ZNF181, ZNF23, ZNF254, ZNF287, ZNF300, ZNF37A, ZNF483, ZNF490, ZNF678, ZNF688, ZNF689, ZNF707, ZNF770, ZNF791, ZNF831, ZNHIT1
Column: medi-104-e44642-s001.xlsx-Sheet2-Supplemental_Table_2_Candidate_genes_obtained_from_SMR_and_HEIDI

Paper: PMC12459559
